Paper: PMC10600214 (part 2 of 2)
Source: Rummagene, which extracts columns of genes from supplementary tables. Genes are given as human symbols even where the study used another organism, and not in the table's order.

Column: 41598_2023_45582_MOESM2_ESM.xlsx-SC-DGEs_selected
Caption: Supplementary Information 2
Genes (2154): RNF113A, MAST2, NDUFB10, EFNA4, CDC25A, STX4, SAMD5, ECSIT, OS9, LSR, KCNT1, SLC25A1, PLAU, NT5DC3, DSTYK, PTPA, RNASE13, EOLA2, DYNC2H1, ZNHIT2, ZNF493, TRAPPC12, ZNF675, DBNL, GTPBP6, NGEF, AGAP3, SGF29, WIPF2, ZBTB22, MBOAT7, CRYBG3, HMGN2, C19orf25, CAPN10, ASL, SELENOM, SAMD11, TLR5, COMMD4, ARHGEF16, RABGGTA, ACTN1, ACTBL2, SNORC, PCYT2, MICALL1, SMTN, WFS1, PPT1, SRP9, AMOT, CPLANE2, EEF1B2, ABCA2, NDN, PARP8, RFNG, QPCTL, NPRL2, IMPDH2, GALK2, RGS11, CEACAM19, EFS, SLC33A1, RPL28, GPR35, DESI2, GALR3, DSE, C6orf136, SORL1, PARP9, LTBP3, MRPS18A, GTF2A2, PSAP, TOP2B, MKRN2, BOK, PPP1R16B, HPCAL1, RPS13, SLC38A5, CNNM2, HMGXB3, NMNAT3, LRRC31, SMARCD2, UBXN6, PRLHR, MDH1, SLC67A1, EGFR, GSE1, TMEM242, METTL2B, CDK16, LIPE, NKIRAS2, ITGA3, GAS6, ELMO3, ZC3H3, ZNF226, NEU4, SETDB1, YPEL1, GDPD2, NAT14, UBA52, NUDT16L1, VAT1, CREBL2, CACNA1C, C14orf132, PRSS3, CENPM, TESK2, RPL15, PIP4P2, WDPCP, CILP, SOCS2, SHISA4, EIF4EBP1, CRYBB2, NECTIN2, FKBP8, CFLAR, EPC2, NHERF1, CLN3, ZFAND2B, DYRK1A, PLEKHF2, LRP12, BBIP1, LYRM4, RSL1D1, PTPRF, ARHGAP17, DOT1L, TBC1D14, PYROXD1, SPSB3, ATP5IF1, PPFIBP1, ECE1, TM9SF1, FAAH, ZNF709, TTC39C, NOP53, FUOM, ZKSCAN5, ITFG2, MSANTD3, WASHC2C, ISOC2, DCUN1D1, NEO1, ATOH8, LRATD1, EXOC2, SMC5, MDFIC, THUMPD1, FBXO25, SF3A3, CLDN7, CECR2, SLC48A1, ARHGAP27, MTCH1, CDC45, NELFE, BTNL2, CSNK2B, ABCA3, ZNF98, MTURN, PPP1R3F, CALM3, ZNF157, CARS1, COPZ1, TMEM219, HIC1, MCEE, HIF3A, RNF112, THAP3, MRPL24, PRDX6, ELF3, XPA, AKT2, TAGLN2, PRCP, UQCR10, CFAP119, ZNF672, YPEL5, DENND5B, PAQR4, PTBP1, MANBA, GYG1, GSDMD, KLHL36, YY1AP1, TMEM234, ARPC5, ANKRD36B, MAGEF1, VWA5A, ZNF837, RPL39, WDR1, TCF7L1, CYB561D2, GPT, ADAT3, RIOK1, TMEM9, POLQ, SNF8, HIGD2A, MPRIP, YEATS4, GOLGA7, PSMC3, GPR108, IKBIP, ARHGDIA, BAD, PCID2, RNF167, RAPGEF3, TNIP1, SELENOW, ITM2B, PRKACA, MST1R, BLOC1S3, TGFBR3, FSIP2, UBA2, MAX, MAZ, DRG2, GNL1, TTLL4, ASH2L, MUC4, RMDN3, SAP30BP, TTC28, MAN1B1, PPM1J, LRRC61, IQSEC1, POLRMT, TACR2, IRAK1, CDKN2C, ARGLU1, UHRF1, COQ7, MAPK7, XXYLT1, C12orf57, ERCC1, CDK20, WTAP, PARD3, INPP5K, CD99L2, ENSA, GJA4, ATP5PO, RNF207, RTBDN, CTAGE4, PRKD2, LDHB, COMMD3, PCDH19, UBE2D1, PTPN2, F2RL1, SNW1, AURKA, TAGLN, TEAD3, C6orf120, PHB2, DMTF1, DDOST, BEST3, ZNF790, EDC3, VAPB, C18orf32, FBXW4, TRAPPC3L, MED22, EMX1, SDHAF2, RNF217, TCF20, ZFYVE19, MRPL35, RAPGEF2, GDNF, MIER2, TMEM145, PRR22, CENPO, FHL1, CSTPP1, MSRB2, IL17RC, ID3, CTNNBL1, RBM43, PRDX2, UFM1, TIAL1, MCM2, IHH, VEZF1, ALKBH2, PCSK5, LONP1, TRMT61A, TOP1MT, RGS12, CD86, MAD2L1BP, RAPH1, MDC1, RAB1A, STARD9, ATRX, ADAP2, AHNAK, GAL3ST4, PAFAH2, BTBD7, AKAP1, NTN1, MUC5B, GALNT18, ETF1, SLC35B2, APOO, AK4, TNFRSF1A, TMEM98, NAIP, PSMB6, RILP, YIPF3, CHADL, VHL, WNK4, TPM2, CTSD, EBLN2, CTSG, FAM174B, BAG6, SLC66A2, SHLD1, MYH11, ITPKC, PERP, PRRG2, LMAN2, DEAF1, HAX1, PRRT2, C16orf89, SNX4, ARRDC1, VEGFC, AK1, TMEM41B, ID1, FDXR, PPIA, DAG1, SFXN3, NFX1, ATP1A3, SIX5, BLTP2, ZBTB35, CCM2, SIGIRR, IGSF9, RABL6, MRPL21, POMGNT2, PARK7, TRAPPC3, HYAL3, CCDC51, DHX30, SGPP2, RSAD1, RNH1, CYP17A1, XRCC1, GDPGP1, COPRS, POLR2L, DNAJC16, ETFB, RPL29, DDO, TRPM5, CLNS1A, DHRS4, TTC3, NCKAP5L, SUN1, KCNK15, CENPP, ZNF525, SLC37A4, OGFOD3, BAHD1, LAGE3, IFT20, WBP2, TMEM52, RABGGTB, H2BC13, MRPL11, COL14A1, STAU2, TYRO3, LARP6, CABLES1, PSME3IP1, FUNDC2, HMHB1, BET1L, ATP5MC1, DDX5, TMEM176A, RARS2, NDUFB11, GPS1, KPTN, NHERF4, ADGRA2, SLC68A1, DHRS11, ADCK5, CDCA8, SIRPB1, RPL22, PCNT, ADRB2, LIPH, ZNF486, PICALM, SPAG1, MRPL45, ITGA6, KYAT3, AHCYL1, SLC33A2, MARCKSL1, ZNF629, SNX21, RUFY2, TLE5, BRCC3, MVB12A, GNG13, EEF2, CDCA5, ERP29, ITPKA, SOX13, UQCR11, ZNF638, RFLNA, GPR180, DXO, ZNF729, TAF6L, NENF, XPO6, MAGED1, GCNT1, RHOC, EIF3L, UQCRC1, CLRN3, ATMIN, TMEM204, CXCL12, NRBP1, SIRAL2, MFSD1, ZNF273, FUCA1, VWA7, ARRB1, NDUFA11, ZNF106, ALPP, FMO4, TSC2, GJB4, MYH9, DEGS2, DUSP23, POFUT2, FAM50A, NLRX1, WDR90, NCOA6, SH3BGR, SLC17A9, BDKRB2, HAUS8, PTK6, TMEM141, SNX2, PTP4A1, FBLN1, HIVEP3, EMC4, HDAC6, SHPRH, AMT, PRELID1, ARPC1A, DDB2, LMF2, CNPY3, USP6NL, FTO, ALKBH3, LOC100652777, TCOF1, SLC49A4, TYK2, FIS1, FBXO17, EP300, SLC5A1, SMARCA1, UBL7, BPNT2, NPDC1, SERPINB6, CARD6, C1orf198, RSPH1, TNFSF10, SPRYD7, FHIP2A, SGTA, FCGRT, INAFM1, GPR20, CAPN9, ZBTB45, GPATCH11, HELQ, UNKL, IMPACT, CCL14, PRDM16, NLE1, RPSA, FAM168B, TMEM201, TJP2, C7, DCAF4, MROH6, RPL36, TK1, MAGEH1, CENPN, SLC25A19, RFC3, CCDC61, PCSK4, GSTM1, DPCD, MBLAC1, DDR2, TMEM259, PCSK7, PLTP, PRR4, MAPKAPK2, MAP2K2, ZBTB5, SPR, TIMP3, SYNE4, USH1C, MAPK3, ERI1, PTPN23, NOP9, RPS19, GJC2, GPATCH2L, ANKEF1, ANTKMT, CDK5RAP2, CCL16, RNMT, NAA50, NR5A2, LAMA5, ASAP3, KIAA2013, RBCK1, PIP4K2C, KPNA6, FAHD1, URM1, ATP5PD, ARL4A, DCP1A, LDHA, HACL2, ASGR1, EDC4, RGP1, NLGN2, BRD3, GBF1, SELENON, RNF5, ARHGEF11, MLF2, ODR4, MRPL54, NSG2, SCAP, SMARCA5, BOLA1, MOAP1, TRPM2, BRD7, RARRES1, TNS1, FADD, ETV6, HACE1, ISCA1, CSE1L, SUGP1, FEZ2, TM4SF5, USP20, LATS2, SLC41A2, ZBTB47, FEM1A, OR7E24, VILL, TFEB, HDAC5, NUMA1, MRPL23, UBR5, UGT2B7, SLC25A4, DDX31, USP47, JTB, PHF13, LRPAP1, BTBD3, NCAPH2, EIF2AK3, DYNC2I2, CDCA7L, PCNX4, ARHGEF9, RAC1, CAV1, ATPAF2, ICOSLG, VDAC3, NEURL2, HPS6, PATE3, ADGRL1, MAP7, PINK1, NES, DQX1, ULK3, SAMD9L, MLXIP, BAIAP2, DCAF5, NSMCE1, ARAF, ARHGEF19, MTF2, NFKBIL1, VSIR, GLMP, SPPL3, NAA38, NMB, TPRG1L, MAN1C1, MAP3K13, HYCC2, PLOD2, DNASE2, DBF4B, TOR2A, GAA, TAF3, NADK, TMEM237, FNTB, PPP1R1B, ISY1, CD59, ESRRA, WLS, RTL10, KLHL29, TLCD2, SH3TC1, CCDC22, RBPJ, POLR2F, TBC1D1, MRPS26, MMP19, APOC1, CHCHD10, ZNF17, TOMM7, ACTA2, PDS5B, CTDSP2, LENG8, POLH, ADCY6, GOLGA2, PHPT1, TGFB1I1, PTPN4, DAB2IP, USP34, DGCR6L, VRK2, CFAP20, CBX5, ROCK1, SH3KBP1, PRR12, MED15, PNKD, GOLIM4, NCAM1, GALNT3, COPA, MRFAP1, NELL2, NBEAL1, SEC16A, FLT3LG, ZNF714, MALL, MFN1, PRMT2, SLC17A5, DPEP2, LYRM2, DOCK9, LAYN, MRPS12, MFN2, IFNGR2, PSMD10, FAIM2, CYTH3, ZNF3, FAM20A, LRTOMT, PCDHB13, NAA25, KRAS, GEMIN7, COQ6, KLHL34, COX7A1, GALE, DHDDS, DIRAS1, TMPRSS6, BRI3, ZNF296, PADI2, SGSH, CLPTM1, NDRG1, RINT1, TECR, MAD2L2, GALM, MLST8, RNF123, QPCT, BCAT2, CHMP3, TRAP1, DUSP16, GPRIN2, ZBTB24, TMEM222, ANG, BSCL2, MAFK, STEAP3, PNMA1, RTN4RL1, BRF2, RPL6, NVL, GPR137, TSNAX, EEF1G, BANF1, AP1S3, SRPK3, CNTROB, CAMK2G, ABCC8, SBNO1, PSENEN, HYAL4, UBR3, DENND2A, MOB2, SLC5A6, GCDH, PPP1CC, SETD5, ZNF469, PPTC7, MPND, WDR83OS, DPP3, SPEG, STAG2, GFUS, STAB1, KCNH2, HGFAC, ZNF385A, GUCD1, UPF3A, SPTAN1, ELOB, DNPEP, ICAM5, MXI1, ZBTB10, MAP6, AP1G2, SRSF11, TUBGCP2, NAGLU, KRABD4, SLC12A9, ACTG1, PGS1, PGAM1, TRIM34, MROH1, ZNF462, CFD, NRAP, C1orf54, TMEM258, AKAP12, GALT, VPS37B, ZNF253, IBA57, GLIPR2, POLR1D, CLIP3, CDHR1, HMGCL, ATP5MC2, FPGT, PAXX, TUT4, ANKRD18B, RHOB, PCLO, POC1A, RMDN1, ZNF641, ZNF584, HSD17B7, PRPF6, IDH2, RAMAC, PEBP1, TRAF6, NMD3, THRAP3, PALM, FBXL22, KCNJ18, SPINT1, SSNA1, VIPR1, NBAS, IFT38, MFHAS1, NDFIP2, ZNF792, MAVS, RAP1B, RPL30, ARPC3, DNAAF10, POLA2, ZEB1, ZNF85, LDB3, KRTCAP2, BTNL8, ZNF630, FOCAD, GUK1, SHPK, TRAIP, SPRY1, MAP3K2, ALG12, NXF3, SPEN, ATG12, ATOX1, PMF1, EIF3G, CDK13, ACSS1, ARHGAP44, REEP2, SIRT4, LGR6, CLPP, GIT2, PES1, SAMD4A, GPN2, ZNF385D, BTN2A1, RAB1B, RPL37A, MPG, PTCD1, KRT3, SUMO3, BCAS3, MSS51, POMGNT1, E2F4, ENKD1, PNRC2, CCDC172, FAM204A, ZMYM6, EID3, CYB5D2, LAPTM4B, CNPPD1, SPC24, SSX2IP, CS, DNPH1, C3orf70, SEZ6L2, SUMO1, ASPHD2, SPTY2D1, DCAF11, RPL17, PLOD1, TLCD3B, CWC22, DNAJC21, CLCN2, CBLC, NTRK2, MRPL43, CCND2, AKAP7, ANP32E, PET100, EEF1D, TNIK, RRM1, CC2D1A, ABHD14B, HBQ1, PDP1, SLC30A7, IARS2, PMVK, HINT2, PHF20, COQ5, CCDC3, CSNK2A1, NELFB, SLC30A1, ACTR1B, TBC1D9, NXPE1, PLOD3, CIB2, GMPR2, DDX11, SLC9A5, TAS2R19, MGME1, STARD5, OGFOD2, MTMR1, CNPY2, RPS10, HEPH, RPS29, C11orf68, SLC25A11, CARD19, COQ4, RARA, DENND4C, SATB2, SLC39A3, FBXO11, SPNS3, ANKRD12, INTS11, ITGA7, IDS, PPAN, SHF, HMG20B, MDH2, LRRC2, C17orf107, C2CD2L, ACOT13, CFAP68, UFSP1, ZBTB42, OTUD5, UQCRH, TMLHE, REPIN1, IFT122, KMT2C, TFRC, EBF4, HSPB1, CAPS, METTL21A, C19orf44, PTTG1IP, HSD17B8, EIF3F, FBL, ROMO1, GCHFR, PAPPA, ZNF701, ACY1, GATAD2A, CHIT1, PAM16, KANK2, WDR48, GPM6B, TTLL6, NSFL1C, BCKDK, HPS1, ACAT1, HOOK2, NAMPT, MICALL2, ECH1, TPM4, ZNF417, RBM14, GPAT4, SLIT3, AGO1, POLR3K, MSRB3, DHX38, NDUFB7, DBNDD2, CSRP1, BAGE4, QSOX1, BAMBI, TBL1X, TSC22D4, PRAM1, PLD3, MKS1, PWWP2B, SLC41A3, FMOD, ACOT9, LIMS2, PARP16, RMI2, MACROD1, ANAPC15, PPP1R3G, MIEF1, SMG1, CENPB, ZNF418, PTPN11, COL1A1, REEP6, SLC25A23, ATP6V0D1, DHRS12, ARSD, RCAN2, FGFR1OP2, ACTR2, TCF25, SLC6A8, MYOCD, ZBTB48, MSH5, GSTM4, VIM, SSH3, F10, PCP2, PRSS8, EEF2KMT, CMC4, ADAP1, SEC22C, OST4, RIOK3, POM121, PHF21A, F3, KATNAL1, TMSB4X, ROR1, ANKRD35, RBM23, ST3GAL3, RACK1, NEURL1B, ECHS1, MMGT1, ZBTB20, UXT, MED18, PRICKLE1, ARID3A, GSTM3, MAP1LC3A, FAF1, RTCA, LUC7L, PTDSS1, FTL, MYO7B, CLPB, POLDIP3, FUT6, DCTN1, GALNT2, CCDC149, METRN, A1BG, MAPK13, KLRC1, CNOT6L, TPT1, SLC39A4, DHRS3, PLXNA1, FAM222A, MAF1, SIDT2, CKB, PPP1R15B, PIGQ, CDV3, ATG9A, TOMM40, SMAD4, NT5E, BMPR2, KDM4A, WFDC1, ERBB3, OSBPL5, PIERCE1, ZNF395, COX4I1, ANKRD36, TMEM79, ZNRF3, HEXIM2, NBPF6, YTHDC2, ING4, STX7, PTMA, CHAF1B, SLC9D1, HMMR, GTF3C5, ELAC2, FRMD8, RPL41, TMEM59, EXOC8, ACTG2, GPRC5C, NCK2, KPNA4, DECR2, LRG1, FBRSL1, EIF4B, ATP5F1D, USP53, CES2, ZNF691, TMED9, ATG13, N4BP1, PTRHD1, LYNX1, RASSF10, ZNF768, CTBP1, PLCXD2, WDR73, CLN6, TC2N, EIF1AY, PTOV1, CNFN, C1orf21, PYGO2, PI4KA, ORM1, LRATD2, RNASEH2A, NUP107, SEMA3B, FLCN, PPIE, CYBRD1, LIMD1, GRTP1, ZC4H2, FBLN5, MFAP5, ANKRD11, XIAP, PRPS1, CES1, WDR54, TMEM170B, CEP250, SYNGR1, CDHR5, LRRC24, SMARCD3, CLEC3B, DNAJC30, DZIP3, CCNC, PDLIM7, NUP214, HEXIM1, DDX41, MECP2, MPLKIP, WDR13, FAM3A, ARTN, HERC4, TRAF3, TMED3, TCP1, SYNCRIP, MRPL28, GABARAP, ZNF574, CCR10, C2, MCM7, TCP10L, PI4KB, CD81, DUSP11, DVL1, LTO1, DPM3, FAM24B, ACSF3, CTAGE15, KCTD2, AMPD2, COG4, HTT, ZNF713, UGT2B11, MAPKAPK3, WRNIP1, NAPRT, PHOSPHO1, ATM, CDC42BPA, JADE2, SNX25, ZNF738, TUFM, MED24, PPP1R26, BST1, PDSS2, TRIM14, MGAT1, EVI5, DSTN, NR1H2, HIPK3, STK25, PAFAH1B3, PIN1, RERG, SLC2A8, SLC12A4, PHTF2, STRN3, C1orf210, ZNF609, ARHGEF4, EEIG1, ZC3HAV1L, RPS15A, CYP4F8, SIVA1, ST14, VSIG2, COX6B2, RPS2, CRELD1, CRACR2A, ADCY4, MUC1, ASAH2, ZMYND10, ATP2A2, FAHD2A, PCGF1, C9orf50, MRPS18B, ARMCX4, PRKAR1A, CAMKK1, LGALS2, TANK, PPT2, PRPF8, TNIP2, APEX2, DEPDC5, HCST, SUGCT, ACOT11, SLC35A4, RPS16, FEN1, SLC25A15, SFXN4, ENHO, BRME1, LTBR, RPUSD2, RNF181, HDDC3, FAM53B, EPB41L4A, TTC31, HNF1B, ZSCAN9, RPL35, COMTD1, UBA1, ARMCX6, XPR1, SLC29A2, PELO, PLEKHM2, RPLP0, CIC, EPB41L3, KHDC1, CYS1, MRPS11, TRAPPC2, SMG5, PPP1R12B, AKIRIN1, GLRX3, HADHB, RIMOC1, GNAS, GRK6, PEDS1, SERPING1, KIRREL1, BEAN1, ELF4, PHLDB1, GLOD5, EVPL, TMEM171, TMEM39B, MBD3, LARGE1, TMEM127, GALK1, EML3, FERMT1, UTS2R, ZNF37A, ANXA11, ZMYND11, CCT3, PDRG1, NRIP2, BRINP3, KCNMB3, FLOT2, LMO2, MDH1B, TSHZ3, TMED6, AIG1, TRAPPC9, P2RX1, OCEL1, RAB17, IKBKG, RASSF7, GSTM5, WDR24, ENDOV, CCDC107, MZT2B, CRYAB, HIBADH, RPL8, L3MBTL2, RPS4X, GEMIN8, TEDC2, PARS2, PLEKHG3, GNG7, ERAL1, ASPSCR1, ERGIC3, SGSM3, ZNF141, FBXW8, COL23A1, DPM2, RPL5, PTPRH, SLC19A3, TONSL, NPC2, NCKAP1, NRL, TBCA, MMP28, SLC39A1, COX5B, ZNF808, PCK2, BTBD2, SDHA, GPR39, CMTM7, ARL6IP4, TCEAL1, RUNX1T1, DNAAF2, FXYD1, SSBP1, PUDP, IQCE, EEF1A1, SFMBT1, EIF2B5, DND1, MCTS1, GINS2, SLC51B, NFE2L1, SKIC2, AMMECR1, GARIN5A, NDUFA13, RPP38, JPH2, SMCHD1, RHOA, EIF3D, EFEMP1, CRIP2, PBX1, MYG1, TPI1, AOC3, VPS8, RNF220, ZFTRAF1, MT-ND1, MRPL37, ARF1, MANBAL, HCFC2, RTL8A, NME6, POLA1, MRPS27, NDUFS4, FXYD3, TBCC, MXD4, CRTC2, HADHA, MAN2A1, CHDH, SLC38A12, DUSP22, NDUFS8, GHDC, CCDC92, DHDH, ACLY, MCTP2, CDCA3, SPAG4, ENG, OTUB1, ADAMTS13, PGM5, EPS8, GSTK1, SNRPB, GALNT16, HIPK2, RIC1, PHLPP1, GDAP1, MED16, DACT3, VKORC1, FBRS, TSR3, TH, GJB1, WBP1, ZNF616, ACAA2, VPS18, IL15RA, NPEPPS, ADCK1, CDC5L, HSD17B6, GK3, LRRC1, COG2, GPER1, PFDN1, LRRC75B, ATP13A2, MGAT2, ESYT1, RAB11FIP4, GCFC2, SCAPER, TBX10, SLCO3A1, H2BC18, GADD45G, ZC3H7B, RTF2, VIPAS39, LHFPL4, HMBS, ARL3, CORO7, BLVRB, PEX39, HNRNPA3, NUDT8, CRNKL1, FKBP5, REPS1, TMEM134, ZFX, NUDT2, CYP2S1, GCC2, ZMYM3, DIXDC1, C20orf204, PQBP1, NAGA, AKAP9, ENO1, TSTD1, JMJD1C, AIP, NOB1, AKT1, ATXN3, RAB3GAP1, SUSD2, RGMB, CD58, GRB7, HINFP, TMEM120A, ST6GALNAC4, CBX4, KLRC4, GPANK1, MTHFR, ZDHHC12, CDK11B, EXOC3, FUT5, BARD1, TNS3, PIGF, MED25, TIMM17B, HNRNPA1, PDE4C, ZC3H11A, CAVIN1, RWDD1, PARL, ATP5MF, RNF130, XRCC2, SETD4, RBM19, PRKX, BRCA1, ARFRP1, PODXL2, TP53I13, MUSTN1, FRAT2, PFN1, AK3, ATP5F1A, PARG, TMEM203, ACO2, ABCC6, ZRANB1, ZNF615, MAGIX, YOD1, CAMSAP3, TXNDC17, TAS2R31, PIKFYVE, RPL7L1, SETD3, SSR1, PITX1, LRRC59, PKDCC, WAC, ATP6V1F, ARHGAP5, DCLK2, SLC18A3, ATXN10, CCDC66, RPS18, COA3, TNXB, PCBD1, CTIF, FAAP100, ANXA13, MIPEP, MIER1, ZNF33A, CSH1, CCDC85B, FNBP1L, BAIAP3, TERF1, NOL6, RPL31, SIGMAR1, MAPK6, ZFP64, SLC75A1, RPL27, DGAT1, PABIR3, ZYX, POMT2, ATP5MGL, DNAJC1, TNK1, RFXANK, ACTR1A, EIF3K, PRAF2, OSCAR, SUGT1, PRKCSH, FOXI2, CNN1, CES3, MCRIP2, PELP1, SLC52A1, ASF1B, SMARCE1, ZCCHC3, SLFN5, RPL7, ANAPC2, VPS45, DMAC2, CDC42, MST1, RUVBL2, RELA, STRC, ZNF250, TRABD, BDP1, COPG1, GP1BB, RUFY1, AMOTL2, FYN, DIABLO, ARAP1, ASTE1, ACSS2, CUEDC2, XKR9, RPL10, PPP4C, ANKRD22, TRAF4, ANP32D, KGD4, B4GALT7, C11orf52, FARP1, ANP32A, CTNNBIP1, IL16, MOCS3, UBE2I, HOXA4, SYBU, NIBAN1, ZFPL1, TBL1XR1, ARHGAP30, HS1BP3, UBAC1, ZBED3, CTDP1, BAHCC1, ACHE, RPAIN, POLR1C, ZNF257, SYPL2, CEP162, PLLP, TLK1, PEX16, CEP128, NFKBID, DMKN, PPDPF, SLC24A3, STARD10, MADD, HDHD3, ZMAT5, DNAJC4, EMC10, WWP2, PRDM2, CDIPT, CASC3, ADPRS, SCRN2, GPN1, ACAD10, PLXNB2, AP1M2, PGAP3, EFCC1, ZEB2, TIMMDC1, EXO1, EPHB6, FECH, ARF4, TXN2, SPACA6, RPS7, CNGB1, ITPKB, PGLS, ANKRD13C, TRPM6, SLX9, MRE11, SH2D1B, SYNRG, AP4M1, GATD3, RNASEH1, MAST3, JUP, NFATC3, TMEM63A, SLC25A6, SLC35C1, CLCN5, PEX13, PDE8B, LZTS2, CHP2, VMP1, PRH2, SMYD5, YY2, PMEPA1, PRADC1, RPL10L, LSM4, H1-5, PDE2A, PNKP, CITED2, CELSR3, LYPLA2, TLN1, CTNND2, OPLAH, RAMP1, YWHAQ, SLC9A7, UBAP2, FLNA, ZNF430, CCDC9, KDM5C, WASF1, MEP1A, POGK, RPS5, MAU2, ZNF732, PKMYT1, INPPL1, CSNK1G1, NME4, FRYL, MAL, TERF2IP, NUCB2, RUNDC3B, SHKBP1, STING1, FAM91A1, E2F1, PIH1D1, CBX7, PRRC2B, CAPN13, GLIS1, SCN4B, SREBF2, ADAMTS14, DDX54, CHTF8, TRIM13, PPP1R11, SAPCD2, PCBP2, ST6GALNAC3, SUB1, EPHB2, C2orf72, EPSTI1, SYNJ2, NEDD1, HIF1A, RTN4R, LRP1, GNB2, NUDT1, HES6, SRP54, CKS1B, SLC6A19, VPS4A, MITF, SLC25A45, FEZ1, CDT1, IGSF22, CRKL, CHD1L, LRP5, ABCC10, EPDR1, SEC14L4, NR1D2, PPIAL4A, TPD52, PPP1R2, RAB18, IMMT, PRKACB, GMIP, BEX5, CHMP1A, HMBOX1, CD164L2, INTS4, MAMDC4, SFXN2, DAP, SHD, LYST, TTC39A, NDUFV3, MTA2, ZNF607, RHBDD2, OPN3, CTDSP1, CPEB4, BCAP31, CYTH2, DLG1, ANAPC11, ADTRP, TMEM115, PGPEP1, GPD1L, KIAA1671, AP1B1, KATNB1, BTG2, TBC1D10A, PANX1, TRAF7, NECAB3, NTAN1, CCNQ, TARS1, RPN2, ALDH3B1, GBA1, SELENOP, H3-4, RPUSD3, PLEKHG7, SIAH2, CTDSPL, FANCD2, BEX3, BLCAP, PMEL, GATM, ACR, SLC26A6, PBXIP1, H1-10, MECR, MYRF, POLL, IL1R2, CHST6, PHF19, ZNF16, C1QTNF12, RPP25, ARLN, NAGK, EXTL3, LOC728743, ARMCX3, LYSMD4, DCXR, EI24, ITM2C, CHMP5, PCCA, STRIP1, FGF13, ARL16, CHTOP, YIF1B, RIDA, VPS26B, NEK11, LSM10, ACP2, ZNF420, SART3, ACY3, ELP6, RNF40, COQ9, TMEM216, TET1, CHEK2, MGP, RAP1GAP, PRP4K, PIP4P1, ZNF787, TUBA1A, C5orf63, CCPG1, NT5C3A, LMOD1, TMEM9B, ABHD17A, MRPL1, ZNF649, UCN, SNX15, ZNF821, MEN1, TIRAP, ASMTL, FAM107A, GGT7, MYL5, GTPBP2, BNIP3L, BANP, CHST5, PKN1, PMM1, TOGARAM2, CHID1, HSP90B1, MACROH2A2, MRPL49, TCEAL6, ASPHD1, MYO1A, RPS9, TSLIG3C, QPRT, DMPK, AHR, GZMM, LIPT2, ADAT2, BCKDHA, ABHD16A, DBI, PIGS, FANCG, LEPROT, NDUFS7, CCDC183, TMBIM6, GRIN2A, SDCCAG8, DUSP3, ITPR2, RITA1, TSPAN11, SGCA, MYLK, DNAJB2, H4C8, MPI, RMP64, BCL2, ALG1, BBS9, LTB4R, RABL2B, MOB1A, ARFIP1, ERGIC2, BMP7, COL11A2

Column: 41598_2023_45582_MOESM2_ESM.xlsx-TA-DGEs_selected
Caption: Supplementary Information 2
Genes (972): ZNF395, SPC24, LRRC1, ITGAE, CEBPG, PNMA1, MPC1, ISCA2, MIEF1, EEIG2, CASP7, EMC4, SETD4, GPR20, ZNF692, ITGB2, NCOA6, RIC1, WDR48, PNRC1, TGIF1, GPR137B, NEK11, RBM8A, SPPL3, TPGS2, GOLM2, SULF2, BORCS6, TMEM41B, CCND3, TTLL12, GPT2, PPP1R26, CASP3, RARG, ORMDL1, ITPRIPL2, CAPN2, SPOPL, BCAP29, ATP5MC2, DEAF1, TMEM101, RMDN1, NSUN5, SMIM3, AKT1, VEZF1, RPAIN, RSU1, ZNF207, CLIC4, TRPM2, FBXO25, KLF9, UBE2Q1, SLC39A1, LUM, PPP6C, AFAP1L2, AKIP1, TASOR2, ZFAND2A, MPG, ZNF616, XPO6, XIAP, BCAR1, CCDC6, KIF2A, ARHGEF16, PPDPF, FKBP15, GNG11, NPC2, MFSD1, MRTFB, GABARAPL2, TMEM14B, METTL5, CHMP3, GALM, PRDX6, TTC38, MED24, DHRS4, SLC7A7, HSPG2, ZBED1, PGPEP1, YIPF6, LRRC49, RPLP0, NVL, POFUT4, RNF13, ZDHHC24, MRPL45, ATRN, ANAPC11, POC1A, DERA, COLEC12, TEK, MITF, MRPL54, PEBP1, NDUFA8, CIB1, MYOF, FBXO33, LZTS2, POLR3K, PRPF39, SOD3, LANCL3, PCYOX1, RABGEF1, SQSTM1, AUH, EEA1, NCK2, KCTD12, C2orf72, ZDHHC12, MGST3, GBF1, ZBTB3, CISD2, SS18L2, FERMT1, BRD9, PPA2, VDAC3, RPS6KA1, CCDC171, ATXN3, GSN, EIF3L, KYAT3, RMI1, OIP5, WWP2, IGFALS, MAP3K13, SERF2, SLC16A3, SMYD4, SHLD1, TNFAIP8, AP2A1, BTBD7, RAP1B, REV3L, PARP16, ATP10B, NDUFA11, PPIAL4A, ATP5F1A, DENND10, NDC1, FANCG, PTRHD1, NPRL3, HIPK3, MAFK, ETAA1, ZNF574, EIF4EBP1, LASP1, S100A10, ADSS2, LRIG1, PCNP, TMEM9, PIGF, RPS29, IL6ST, NDUFA13, PPIA, TPK1, IFT74, ZMYM3, STX4, RTN4, UBXN1, ICOSLG, SOX13, CTNND2, UBTF, TNIP1, ZNF557, PANK3, NAGK, LOC728743, QTMAN, GLIPR2, CAPZB, AGPS, UCK1, BLCAP, TOB2, POLL, ALG6, AMMECR1, RPL22, HSF2, COX7C, MLXIP, AP1M1, TRABD, SLC12A9, SLC2A6, CTDP1, SDHA, RTCB, NTN1, SLAMF8, CENPP, GPRC5C, MBOAT7, TRIM11, IFT25, TSPO2, SUSD1, TMCO1, PSMD10, MARVELD1, GPBP1, CCDC97, PIGQ, PARVA, SNX13, NAIF1, GNAI3, VPS35, POLR1A, MKRN1, RIMOC1, REPIN1, DCN, AGL, GPAT4, EFCC1, GRB10, TMEM164, ADGRA2, USP4, GLB1, APPBP2, CDS1, PDXDC1, TMEM125, PITX1, FBXO30, GPR161, PCTP, DERL1, EIF3E, BOLA2B, MOB1B, SAC3D1, MDH1, ATP5PF, VKORC1, HAPSTR1, NR2F1, PLEKHM2, IFNGR2, TOR1A, ACADSB, BIK, ACOT13, HADHA, TMT1A, DCAF5, BRI3, IFNGR1, VIPAS39, HPCAL1, FAAH2, TPT1, PCSK7, CALCOCO2, TOX4, PYGO2, ZNF841, BCL2L1, NTPCR, NAGA, CSRP2, PDSS2, R3HCC1L, RPS21, LKAAEAR1, KIF2C, PRMT7, TNPO1, BRCC3, HMMR, KHDRBS3, SOCS2, NR3C1, ZNF133, STRN, CREG1, ZFYVE26, CC2D1B, VCPIP1, FGGY, TAF12, C6orf47, ZFP36L1, TMEM234, NHS, JPH3, NDUFB7, MSS51, TRAF6, CD63, BSCL2, RNF34, PDRG1, ANKRD27, EBP, CNTNAP3, MRPL13, FEZ2, MUL1, S100A4, CDCA5, LRRC36, SPINK5, NUP214, MAP2K3, NQO2, RETREG2, ZNF607, STMN1, SLC67A1, LIMA1, GID4, SLC25A11, DNPEP, LIX1L, ATL3, PXMP4, BLOC1S3, WAPL, ABHD17A, RNF14, PERP, YIPF3, DYNLL1, NDUFS4, HELQ, CYB5R3, H2BC3, RPL30, UBXN6, TBCD, NUMB, FTH1, NDN, RHBDL2, SIDT2, GPC6, ACSM1, AURKA, PINK1, NDUFA5, NUP107, TCEAL1, USF3, TCEAL5, POPDC2, CBY1, PTPRK, IMPA2, GDI2, OXR1, TBCC, KPNA6, SPAG9, GPR35, H3C12, P2RY2, RTN4R, CTPS2, UVRAG, RBBP9, SMARCD2, ARAF, SUMO3, HOXB6, COMMD5, CLIC5, MPDU1, C14orf132, FLCN, PLD6, ATP7A, PDS5B, AQP1, RWDD1, PRPF6, PRKAR1B, VMA22, ADAM10, DHX38, ZNF664, PRAM1, RPS10, TRMT61A, C9orf40, MAGEF1, AMOTL2, BRF2, ATP5IF1, MRPS18B, RRM1, SOWAHC, MIER1, POLR3GL, GIPC1, OSBPL1A, MYO5B, PRKAG1, TRIM13, TBX1, SNX6, ANKFY1, QSOX1, SEMA6C, RFXAP, ANO1, FAM168B, ECI2, DIRAS1, NFU1, UTS2R, MPC2, DHCR24, GNB2, ZC2HC1A, TRAK2, CITED2, GOSR1, ATMIN, DHRS7B, GAS6, PPHLN1, PDXK, ATP5F1E, ARPC4, MGME1, C5orf15, COL8A2, APLP2, MED15, LTAP1, ITGB4, ZER1, PPARG, PARN, TRAPPC3, PRKCI, KCTD1, RPS9, DDOST, BPNT2, MID1IP1, TUBA3C, TSLIG3C, SMIM12, MRPL40, CYTH3, NRBP1, MAFB, RPS15A, SGSH, IHH, COX8A, MEGF9, POLR2F, ATP6V1C1, FAM199X, CHTF8, AP4M1, UFSP2, BKGD, ZNF100, ABCC6, ERGIC2, MED14, ABHD12, KIAA0586, H2AC8, PLOD2, HAUS8, ARFRP1, XXYLT1, STAU2, LCMT1, PRSS8, ZFAND3, NADK, ARPC1B, MAP2K2, RHOG, FBLN1, ABHD16A, FAM185A, RPL29, PBK, HPS6, CNFN, PGM3, DOLPP1, ARHGAP22, TIMM22, HNRNPAB, FAM222B, GPD1L, ICAM3, FZD4, CDCA8, FUT5, MFF, ASPM, KRT8, UBE2K, BCAP31, PIK3R2, VAMP8, RNF40, ELOA, PHF10, ARNT2, ESYT1, ZNF420, COMMD7, DESI2, SAMD3, DCTN1, LOXL2, ABTB2, MPRIP, OCIAD2, TMEM203, PLEKHA7, TMEM14C, CYB561D1, ZNF608, ORC4, TJP2, AQP11, KLF2, PPP1R3G, FKBP9, GALNT18, LIMK2, ATP5MK, STYXL1, ARL6IP5, FAM171A1, SLC66A3, ID3, LYPLAL1, NEDD1, ATP9A, CCDC3, DHX34, GSTM4, PIWIL4, TMEM250, NECAP2, AMPD2, SNX21, CCDC80, PARS2, GMEB2, EIF3F, BMP7, CKAP2, CEP128, AK3, ATG9A, YOD1, TAGLN2, CDC23, DGCR2, CLIC1, CD24, NUDCD2, NFATC4, RDH5, RPL17, SMAD4, TMIGD2, SIRT5, MPV17, SREBF2, FA2H, TIMMDC1, EIF4B, SLC39A9, INTS3, PDLIM2, POLD1, TP53I3, AP3B1, CRCP, PLEKHF2, YKT6, TANGO2, NTAN1, EIF4E2, TTC28, DCUN1D2, OXSM, ITGAV, ARHGAP5, ASIC4, MCEE, GYS1, ASTN2, TCEANC2, ZNF561, SEC24B, BAHD1, IER5L, KIAA1671, ASXL2, DPP8, GNS, ARID5B, IL23R, C11orf24, UGT2B7, VPS26A, ANLN, COQ7, IGFBP4, H2BC11, RPL6, IFT140, PTPA, RPL11, C16orf89, H3-3A, KPNA4, MAP3K20, TRIM37, CNRIP1, DHRS4L2, USPL1, APH1A, PPM1D, NSFL1C, SLC37A4, QPRT, DMAC2L, WBP1L, CTDSPL, TSTD1, APOBEC3F, SDHAF2, ADGRB2, PPT1, TOP1MT, TAS1R3, ZDHHC3, UBE2A, RAB2A, SDF4, LSM3, DCAF11, NREP, DNAAF10, CTDSP1, INCENP, LDLRAD4, RBFOX2, PPP1CC, PRPF8, BIRC3, IKBKE, DMAC2, PRRC1, GOLPH3L, RCN2, PPP2R3B, SYT13, DAZAP2, CTNNBIP1, MAPKAPK2, SGMS1, NDUFB1, AMFR, TMEM167B, HPS1, ANKRD9, RAD52, UBE2E3, LDHA, SURF1, SMCO4, RELB, PGAM1, RFX7, PRCP, ATP5PD, CRIP1, NDUFS3, SPINT2, ADI1, SETD5, EPC2, FLOT2, FXYD3, CALML5, FLNB, COP1, NCK1, SKP1, SLC24A3, SYBU, LTBP1, CASK, DVL1, DNAJC13, NFE2L3, GNAS, PSPH, WAC, IDS, CAMK2G, IQSEC2, FAM162A, ZFP64, PCYT2, GPR39, DSTN, UQCR10, PSMD7, TXN2, PARL, CALM1, SPIN2B, USH1C, HEXIM2, TIGAR, KIF1B, FAM217B, FAM117B, TYRO3, RAC1, PTOV1, TCF25, NR2F2, AKAP7, RNF7, MRPS18C, JUNB, BTF3L4, MTERF3, OVOL2, POLH, SUZ12, MBIP, PGRMC1, ZSCAN25, PIP4K2B, PLEKHG3, MYLIP, RBPJ, C1D, GNG7, KATNB1, PEX39, FUNDC1, NID2, RMI2, SCAI, BAD, SH3RF1, RPTOR, SLC18B1, EDF1, CKB, PPP2R5E, TMEM127, NUDT16L1, ING2, SIAH2, GFM2, ATP5MF, DAP, RAB6C, ZBED11, POLA1, EEF2, MCOLN2, TET1, HTRA1, KAT2A, TPCN2, FDXR, PCMT1, TMEM191B, TTC7A, LHFPL2, SRSF11, ARF1, BRCA1, PKDCC, PIK3C2B, RUSC1, CKS1B, CAVIN3, OPA3, YWHAE, PRRT2, FRS2, DCLRE1A, UQCR11, LARGE1, SACS, JAM2, ETFBKMT, PARP10, ERO1A, EIF4A2, MOK, GTF2H1, IER5, POMT2, SNX2, TIMP3, MRPL37, ID2, ZNF615, RPL7, MED18, SLC35E3, VCF1, DNAJC16, GTF2IRD1, CFAP20, RAB21, VPS26C, RPS18, SBNO1, EPDR1, LRP3, GAS2L1, UQCRH, GSTK1, ASPN, ESD, NT5C, ATP6V0C, APOBEC3C, HINT3, COX5B, TRIM24, TUBGCP2, GJB2, NFKBIL1, ISCA1, HEXIM1, FANCC, EBLN2, DUSP23, KGD4, PRKACA, PGD, CLRN3, RAB9A, C6orf136, NDUFB6, WDR73, ZNF417, ACAT2, GEMIN4, SPHK1, COX6A1, GSTM1, TLN2, GBE1, PELO, OSGEPL1, VPS37C, ACSS1, RPL10A, TRIP11, APOLD1, MTMR10, RNF32, SLC25A6, NDUFB5, NR5A2, BAG6, PPP1CB, HINT2, ZNF232, RNF145, RAP2A, XK, HTT, ZFPL1, E2F8, SLC39A3, LIPE, EIF3K, MTMR12, COL14A1, DAG1, CNNM4, ACTR1A, CFAP298, HSD17B7, HOXB13, PMF1, ATP11C, SNX4, H2BC18, PAFAH1B2, CYSTM1, ZBTB5, SNF8, LCOR, NDUFB9, GUSB, ZNF503, DSP, IL1RN, CMKLR1, CCM2, TMEM245, CSNK1D, BRME1, DNAJC1, USP22, SDHD, ARHGEF9, SERINC3, HNRNPK, MTHFSD, MASTL, DCAF6, YTHDC2, PITPNA, L3MBTL3, KIAA0753, PNKD, AEBP1, VIM, IAH1, ELOC, ZFTRAF1, GIT1, PHF21A, ISLR, WDSUB1, AAGAB, ADD3, TMEM79, HACE1, PCNX2

Column: 41598_2023_45582_MOESM2_ESM.xlsx-TC-DGEs_selected
Caption: Supplementary Information 2
Genes (278): KLRC4, BCDIN3D, RNF122, PPP1R18, FAM156A, ARHGDIB, SUSD1, ABR, KLF2, APBB3, CD81, UBA7, SH2B1, LCP2, MEF2D, NSUN5, NAP1L1, ETAA1, FHIP1B, MZF1, ATXN7, PPIA, HNRNPR, NUS1, FAM185A, FADS1, NAA38, ARHGEF40, NICN1, HDAC6, IER5, VRK1, ZNF718, POPDC2, LAT2, PWWP2A, CCM2, MATK, FYB1, SLC25A16, ABRAXAS2, CYTIP, NPM1, SH2B2, ARPC4, RPS27, TNFRSF4, DNAJB2, CD27, PLCG2, PLEKHO2, ZNF692, IKBIP, CIRBP, NDRG2, POU2AF1, RBBP4, FAHD2A, ICAM1, MAU2, DHX16, DOK2, ZNF525, IL16, FBXW7, RGS16, BIRC3, MSS51, JAK3, C3, ADCY7, LAP3, PCLAF, NICOL1, FBXO33, CETN3, IL10RA, SEC13, GZMB, LBH, WSB1, ST13, ZNF397, TBC1D2B, UBD, LSM5, ENOSF1, YJU2B, HELB, ITGB2, PCDHGB4, RAP1B, NFE2L3, CD44, RHEBL1, TBC1D10C, FHIP2B, LUC7L, TPT1, SLC35E2B, ZEB1, ELMOD3, ZRANB2, IL7R, CD38, MRPL48, GNG4, LAPTM5, C19orf25, DCANP1, MFAP4, LIPE, SLC2A11, GLCCI1, DOK3, CD52, TP53I13, SLC6A16, TGFB1, F8A1, HTT, RPL21, RBM39, SRSF6, NFKBIA, HERC6, RPS29, GLE1, RUBCNL, TMEM101, PTPN7, HAUS8, RPL26, SYNPO, CHKB, IL27RA, CYTH4, ITSN2, CSPG5, FUNDC1, DGUOK, GMFG, S1PR2, NXF1, GTF2H1, TTC5, BATF3, PPP1R16A, INPP5D, DNASE1L3, ANP32E, MGAT5, ARHGAP25, RPL29, CLEC2D, BTRC, HCLS1, PIP4P2, UBE2D3, METTL16, TRPV2, MDFIC, BATF, WASHC1, COTL1, FSCN1, POLH, LEMD3, PRAME, CENPM, RILPL2, CYRIB, SPI1, SETX, BOD1, MMP9, PFKFB3, CD83, NFATC1, RPS21, RIGI, COA5, CHST2, INTS15, CD53, AK2, TAS2R5, AMY1C, SIGIRR, ZMIZ1, FAM107B, MICA, CDK3, BLOC1S3, RASSF2, CASP2, LTB, FCSK, SLAMF1, RPL22, NFYC, TAP2, ASAH2, EXOC7, DHRSX, PILRB, SLC2A6, PNOC, HOXB2, PILRA, KLRG1, C16orf54, PIM2, MSN, GPR132, DUS1L, ECHDC2, WDR27, RUNX3, RPL7, UBE2I, RNF13, TNFAIP3, CAPN3, MAN1B1, DTNBP1, CTSE, GOLGA8A, PHKA2, TNF, HELQ, ARID5A, NFU1, SECTM1, TRIM14, MAN2C1, SLC25A30, ATMIN, DENR, CSTF3, CKAP2, LDOC1, KCNG1, C1orf54, IL11RA, PHTF2, SRSF5, RNF4, LPIN3, ASNS, FAM78A, TRAF3IP3, IFT74, PCF11, XXYLT1, RPS17, SIDT1, SLC2A4RG, CD2, EIF3C, IL4I1, IDO1, CCR7, PDE4B, C4B, MCM3, METTL25B, TSTD1, CD74, TBC1D14, NCF1, ZNF613, S1PR4, POLR3A, SRGN, PIK3CD, UBA2, SNAP47

Column: 41598_2023_45582_MOESM2_ESM.xlsx-TUC-DGEs_selected
Caption: Supplementary Information 2
Genes (401): HERPUD2, GSTCD, PBXIP1, GID4, METTL2B, CEP83, PKN2, ZFTRAF1, HUWE1, PAXBP1, CDC5L, ZNF280D, CD86, UBE3D, SRRM2, CEACAM7, PABIR2, SSB, CCNL1, KMT2C, TFAM, RWDD2B, TRERF1, SAMD1, KMT2A, MSH3, STXBP4, TERF1, FTO, PHAF1, PCSK5, ARGLU1, DOCK5, GOLGB1, FUT2, URI1, NBPF10, SLC45A4, RPUSD3, RAMP1, ZNF254, GOLGA6L10, IL6ST, SMOC2, ABCA8, PTMA, EIF2A, KDM7A, HECTD4, RBM4, HSP90AA1, SHARPIN, YBX1, PDAP1, PLEKHM3, ZNF525, CTNND1, ARNT, HNRNPA1L2, PDCD6IP, PRRC2B, LRPAP1, DCP1A, C1orf52, MAP3K4, ATAD5, ZNF407, HAUS5, ZSWIM6, TBL1XR1, SEC22A, SYTL4, ZNF813, OAZ2, THSD4, ZFP91, KMT2E, MYO1D, TBCEL, PLA2R1, SAC3D1, PARD3, PCDHGA2, ZNF518A, SOWAHB, MPDZ, ZBED6, REP15, CFAP44, HP1BP3, MTURN, ZDHHC21, IKBKE, LARP4B, RBM39, NSF, BEND7, AXIN2, ZNF260, PPP1R9A, DACT2, ZNF326, NF1, BRWD1, FOSL2, ZNF880, LDAF1, RABGAP1, ARHGEF28, CCNG1, MYOF, ARMH1, CDK13, TFDP1, USP10, DNAJC30, SMG5, ISL1, ERGIC1, CNOT12, CAPN3, DYRK1A, GAB1, JPH3, ZNF217, RAD23B, HOXA5, NICOL1, OXER1, ARHGAP9, CCSER1, TBC1D24, IL4R, ASCC3, CACNB2, PEPD, DECR2, EPB41L4A, H2AC20, ZMYND11, AFF1, BRD3, SATB1, MKRN1, TBL1Y, FBXL22, ARL17B, TET2, MTAP, RAB14, VAMP2, CEP57, TLE4, NEURL1, ERI2, KLC4, FKBP1A, GEMIN5, CXXC5, SET, DAPP1, POGZ, CDK20, ARMC1, LIMK2, HEXIM2, SRSF11, AFDN, PTPN14, TMEM89, ABI3BP, H4C5, FOXP1, RPL39, CBLL1, TTC3, ZBED1, MKLN1, PHACTR2, TFEB, ATP7A, NCCRP1, AGO1, NFKBIL1, CREB3L4, NR2F1, EIPR1, SLX4IP, DLG1, MIA2, PPP1R12B, PTPRN2, SLC29A1, PDE4D, MGAT1, TRA2B, DEF6, DUSP18, HOOK1, GTPBP3, SOX13, FAR1, SHLD2, SMG7, RBM27, PPTC7, HERC2, COG4, SETD5, CTSK, ARHGAP5, GPATCH1, TOMM20, FAM120A, ANKRD36, BRD2, SIK2, AKAP5, ROCK1, NCOR1, KIAA0319L, ZNF519, RASAL2, KRABD5, CFAP36, TRAIP, MCM2, PAIP2B, CHN2, BCL9, BTBD7, NDN, THEM4, NUP42, CRYBG3, TTC17, DDT, DDI2, UPF3A, WNK4, RANBP1, THOC2, DNAJC1, NYNRIN, PUM2, ZNF451, RAB2B, FGD4, CYBC1, APC, IGF2BP2, BTC, RBM33, DSN1, BRAF, CYB561, BCLAF1, TUBA1B, CENPC, ASPH, NSUN5, TPCN1, RCC1, AGPS, TSNAX, VWA8, PTTG1IP, VPS18, METTL21A, PDZD8, FAM185A, NCAPD2, YAP1, ING5, ZNF625, CEP57L1, AP2A2, ACACA, RCAN3, SMARCA4, SLF1, PAFAH1B2, ZNRF3, PRPF19, NIPAL1, CTSH, CEP95, USP42, RC3H1, CCDC66, ZNF799, SMG1, DHX34, HNRNPA2B1, TLK2, B3GALNT2, NPEPPS, ICA1, EHBP1, ARHGEF7, GALNT1, SLC29A3, NCOA4, SF3B1, KCTD3, CRACR2A, FRA10AC1, LYN, OLA1, ANO7, ZNF81, ZNF701, DCLK2, DIAPH2, TRNT1, LRRC2, NFIA, EFNA4, GOLGA3, KLHDC10, LCORL, ZNF524, GRHL2, SCYL2, TNIK, ACACB, CBX5, PPP4R2, CD40, XYLB, RFX3, RGL3, SLC37A1, PADI2, SPEN, NPIPB15, SUGP2, SBNO1, FRYL, PAWR, LSM14B, SRSF3, ZSCAN2, ZNF850, HMBOX1, ZC3H11A, GIT2, RAP1GAP, CNTD1, ZFYVE9, SACK1B, MSRB2, FAM53C, ARCN1, C1orf35, UBAP2L, CELF1, STAU2, TAS1R3, SPECC1, DENND1B, FRG1, PPFIBP1, ARSA, EBPL, CLK1, EIF4G3, MEAF6, LEPROT, CCNK, KIAA1671, UBR5, PRKAG2, VPS35, USP47, ACBD5, ITGB6, ZNF644, CUX1, ARFGEF3, TBL1X, DIDO1, PKP4, FGFR4, PRDM5, BLOC1S5, ZNF846, RAB11FIP1, FAM161B, PIK3CG, P2RY1, ZNF248, ZAP70, MBNL2, RAPGEF2, HNRNPC, MNT, TRAF4, VSIG10, FUBP3, SHROOM3
